Paper: PMC7085253
Source: Rummagene, which extracts columns of genes from supplementary tables. Genes are given as human symbols even where the study used another organism, and not in the table's order.

Column: db190831.nxml--Candidate_gene_s
Caption: the four novel low-frequency/rare SNPs and the single novel common variant replicated (Fig. 2, **Table 1**)  Main findings from the combined discovery and replication meta-analysisINSIntergenic variantSTK39LRP1BTYK2PGM1
Genes (5): INS, LRP1B, PGM1, STK39, TYK2
